Source: Rummagene, which extracts columns of genes from supplementary tables. Genes are given as human symbols even where the study used another organism, and not in the table's order.

Genes (30): TP63 GATA3 STAT1 CREB1 RELA IRF1 AHR MYC STAT6 SMAD4 SMAD2 JARID2 FOXM1 SMAD1 STAT3 SMAD3 FOXP3 RARG FOXO1 JUN EP300 EOMES HIF1A IRF8 STAT5A NOTCH1 TCF7 STAT4 CTNNB1 TCF7L2
Column: jciinsight-7-153046-s054.xlsx-Table_S5-Table_S5_GSEA_LE_analyses_of_transcription_factor_targets_for_the_association_of_LN_vDNA_with_the_transcriptome_at_week_29
Caption: Supplemental tables 1-8

Paper: PMC8983135
